Paper: PMC8263751
Gene lists read by software from the paper's tables and supplementary files (Rummagene). Names were converted to human gene symbols, whatever the organism studied; row order is not kept.

Column: 41598_2021_93430_MOESM1_ESM.docx-0-Gene
Caption: content. The genes were amplified using respective primer as described in Supplementary Information Table **S1**  Supplementary Information 1
Genes (10): UQCRQ, SLC25A4, ACLY, SLC25A5, PHKG2, ACO2, IDH3A, SUCLA2, IDH1, PFKFB3

Column: 41598_2021_93430_MOESM1_ESM.docx-1-
Caption: content. The genes were amplified using respective primer as described in Supplementary Information Table **S1**  Supplementary Information 1
Genes (6): SLC25A5, IDH3A, PHKG2, PFKFB3, UQCRQ, ACLY
